Source: Rummagene, which extracts columns of genes from supplementary tables. Genes are given as human symbols even where the study used another organism, and not in the table's order.

Genes (143): ABCD3, ACAA1, ACAD9, ACADS, ACOT7, ACOT9, ACOX1, ACSS2, ACYP1, ADD2, AGO1, AGPS, AP2B1, APEH, ASB14, BAG5, BHMT, BLMH, CALR, CBR1, CDC37, CENPU, CISD1, CMC1, COPS5, COPS6, COPS7A, COTL1, COX15, COX6A1, CSNK2B, DDAH1, DDX3X, DDX5, DNM2, DOCK3, DPP3, DPP6, EDF1, EIF3D, ELAVL1, ERAP1, ERO1B, ERP44, ESYT1, FAS, FKBP3, FKBP4, FSD1, FTO, GANAB, GLOD4, GMPR2, GNAI2, GPX4, GRB2, GRIA2, GRIK4, GSTA3, HDHD2, HK1, HMGA2, HNRNPL, HSPA9, KCNA2, KDM3B, KHSRP, KYAT3, L1CAM, LETM1, LETM2, LGI1, LMAN2, MAG, MAP4, MCCC2, MIPEP, MMGT1, MOB4, MPZL1, MRI1, MTCH1, MYG1, NCKAP1, NPM1, OPCML, PAQR9, PDCD4, PEBP1, PHKG1, PODN, PPT1, PSMD1, PSMD2, PSMD4, PSMD6, PSMD8, PTGR1, PTH2, PTPRN, PXMP2, RAB18, RAB37, RAB3B, RAB4B, RALA, RAN, RGS11, RYR2, SAMD5, SCP2, SET, SGTA, SGTB, SLC44A2, SND1, SNRPA, SRSF9, STIP1, STOM, SULT2B1, SYN2, SYN3, TBCB, TEN1, TKFC, TLN2, TMF1, TNPO2, TPPP, TRIM2, TXNL1, UBA5, UBXN1, UCHL1, UCHL5, UQCRC1, USP9X, VDAC2, VPS35, VPS45, XRCC6, XRN2
Column: MEN-20-1647-s001.xlsx-Brain_brainDDADIA-Unnamed_8
Caption: looked deeper at the function of the DEPs identified using all library types (Data **S1**)  Data S1  Click here for additional data file

Genes (26): ACLY, ACOX1, AGXT2, BCO2, CALR, COX5A, ETFA, FTCD, GAA, GPX1, GSTO1, HNMT, HSPA5, HSPA9, MYO1B, NAAA, PDIA3, PDIA4, PGK1, PPIB, PRODH2, RDH12, RIDA, SCP2, TKTL2, UQCRH
Column: MEN-20-1647-s001.xlsx-Liver_LiverDDA-Unnamed_8
Caption: looked deeper at the function of the DEPs identified using all library types (Data **S1**)  Data S1  Click here for additional data file

Paper: PMC7689905
